Paper: PMC10703180
Gene lists read by software from the paper's tables and supplementary files (Rummagene). Names were converted to human gene symbols, whatever the organism studied; row order is not kept.

Column: DataSheet_1.docx-0-IFN-γ
Caption: a LightCycler 480 Real-Time PCR System (Roche, Basel, Switzerland). Primer sequences are provided in **Table S1**  Click here for additional data file
Genes (6): IL23A, TBX21, IL4, IL6, IL17A, GATA3
